Paper: PMC3018764
Gene lists read by software from the paper's tables and supplementary files (Rummagene). Names were converted to human gene symbols, whatever the organism studied; row order is not kept.

Column: nihms259059.nxml--Fasting_glucose; nihms259059.nxml--Nearest_gene_s
Caption: meta-analyses revealed 12 independent loci associated with FG and/or HOMA-B at genome-wide significance levels (**Table 1**)  SNPs associated with fasting glucose-related or insulin-related traits at genome-wide significance levelsNearest gene(s)G6PC2MTNR1BGCKDGKB/TMEM195GCKRADCY5MADDADRA2AFADS1CRY2SLC2A2GLIS3PROX1FAM148BSLC30A8TCF7L2Fasting insulinIGF1
Genes (16): ADCY5, GCK, TCF7L2, GCKR, GLIS3, MTNR1B, IGF1, MADD, FADS1, ADRA2A, G6PC2, SLC30A8, C2CD4B, CRY2, SLC2A2, PROX1
